Paper: PMC11443733
Gene lists read by software from the paper's tables and supplementary files (Rummagene). Names were converted to human gene symbols, whatever the organism studied; row order is not kept.

Column: 11689_2024_9573_MOESM3_ESM.xlsx-Table_S2-Supplementary_Table_S3_List_of_mutations_in_the_study_cohort
Genes (59): CACNA1C, TRIO, SRCAP, MED23, PTPRC, TAOK1, MAP1A, CACNA1E, ATP2B2, LRP2, PLCB1, UPB1, NAA15, GABBR2, PTPN11, TSC1, DYNC1H1, NRXN2, NTRK3, KCNQ3, DST, MTOR, CHD8, EPHB2, DHX30, NTRK1, BAZ2B, MYO5B, CHD2, SCN1A, TSC2, IRF3, SEZ6L, CPAP, DNAH17, USH2A, HSPB1, SCN2A, CHD7, ESR2, ASH1L, RIN2, ALG12, ARHGEF2, DPYD, ATP1A1, LRP1, NKX2-5, PTPRD, HYCC1, CD36, CREBBP, MMP9, MYH4, EHMT1, OXSR1, ASPM, ANKS1B, CEP290
